Source: Rummagene, which extracts columns of genes from supplementary tables. Genes are given as human symbols even where the study used another organism, and not in the table's order.

Genes (59): AAR2, ACAD10, ALDH2, ANKRD24, BLOC1S2, CCNT2, CEP250, CHAF1A, CHUK, CPNE1, CWF19L1, DNASE2, DNMBP, EDEM2, EEF2, EIF6, ERGIC3, ERLIN1, FAM114A1, FAM216A, FSD1, GPN3, HIF1AN, HVCN1, KLHL5, LGALS9, MGAT5, MPND, NAA25, NUFIP2, OAS2, PHETA1, PHF20, PKD2L1, POLDIP2, PPTC7, RAB34, RBM12, RBM39, SARM1, SCAND1, SEC31B, SH2B3, SHD, TCTN1, TLR1, TLR10, TLR6, TMEM116, TMEM156, TMEM97, TMIGD2, TRAFD1, TRPC4AP, UQCC1, VMA12, VPS29, WDR19, YJU2
Column: 12891_2024_7765_MOESM8_ESM.xlsx-Supplementary_Table_3-Gene; 12891_2024_7765_MOESM8_ESM.xlsx-Supplementary_Table_3-GeneSymbol

Genes (13): ALDH2, CCNT2, CHUK, DNASE2, EEF2, EIF6, IL27, MGAT5, PKD2L1, SH2B3, TLR6, TMEM97, VPS29
Column: 12891_2024_7765_MOESM10_ESM.xlsx-Supplementary_Table_5-geneID

Paper: PMC11363690
